Paper: PMC10784705
Gene lists read by software from the paper's tables and supplementary files (Rummagene). Names were converted to human gene symbols, whatever the organism studied; row order is not kept.

Column: mmc4.xls-Table_S3-TableS3_Autophagy_related_gene_list_Related_to_Figure_2
Caption: Signatures Database (v4.0),8 and previously published papers.9,10 In total, we obtained 256 autophagy-related genes (**Table S3**)  Table S3. Autophagy related gene list, related to Figure 2
Genes (251): AMBRA1 APOL1 APP ARNT ARSA ARSB ATF4 ATF6 ATG10 ATG101 ATG12 ATG13 ATG14 ATG16L1 ATG16L2 ATG2A ATG2B ATG3 ATG4A ATG4B ATG4C ATG4D ATG5 ATG7 ATG9A ATG9B ATIC ATP6AP2 BAG1 BAG3 BAK1 BAX BCL2 BCL2L1 BECN1 BID BIRC5 BIRC6 BNIP1 BNIP3 BNIP3L C9orf72 CALCOCO2 CAMKK2 CANX CAPN1 CAPN10 CAPN2 CAPNS1 CASP1 CASP3 CASP4 CASP8 CCL2 CCR2 CD46 CDKN1A CDKN1B CDKN2A CFLAR CHMP2B CHMP4B CLEC16A CLN3 CTNS CTSB CTSD CTSL CX3CL1 CXCR4 CYP2U1 DAPK1 DAPK2 DDIT3 DIRAS3 DLC1 DNAJB1 DNAJB9 DRAM1 EDEM1 EEF2 EEF2K EGFR EIF2AK2 EIF2AK3 EIF2S1 EIF4EBP1 EIF4G1 EPG5 ERBB2 ERN1 ERO1A FADD FAS FKBP1A FKBP1B FOS FOXO1 FOXO3 FXN GAA GABARAP GABARAPL1 GABARAPL2 GAPDH GBA1 GNAI3 GOPC GPR65 GRID1 GRID2 GRN HDAC1 HDAC6 HGS HIF1A HSP90AB1 HSPA5 HSPA8 HSPB8 HTT IFNG IKBKB IKBKE IL24 IRGM ITGA3 ITGA6 ITGB1 ITGB4 ITPR1 KIF5B KLHL24 LAMP1 LAMP2 LRRK2 MAP1LC3A MAP1LC3B MAP1LC3C MAP2K7 MAPK1 MAPK3 MAPK8 MAPK8IP1 MAPK9 MBTPS2 MEFV MLST8 MTMR14 MTMR3 MTOR MYC NAF1 NAMPT NBR1 NCKAP1 NFE2L2 NFKB1 NKX2-3 NLRC4 NPC1 NRG1 NRG2 NRG3 P4HB PARP1 PEA15 PELP1 PEX13 PEX14 PEX3 PIK3C3 PIK3R4 PINK1 PLEKHM1 PPP1R15A PRKAB1 PRKAR1A PRKCD PRKCQ PRKN PSEN1 PTEN PTK6 PTPN2 RAB11A RAB1A RAB24 RAB33B RAB5A RAB7A RAC1 RACK1 RAF1 RB1 RB1CC1 RELA RETREG1 RGS19 RHEB RPS6KB1 RPTOR RUBCN SAR1A SERPINA1 SESN2 SH3GLB1 SIRT1 SIRT2 SLC33A1 SMS SMURF1 SNX14 SPG11 SPHK1 SPNS1 SQSTM1 ST13 STING1 STK11 SUPT20H TBK1 TM9SF1 TMEM230 TMEM74 TNFSF10 TP53 TP53INP2 TP63 TP73 TSC1 TSC2 TUSC1 ULK1 ULK2 ULK3 USP10 UVRAG VAMP3 VAMP7 VEGFA VMP1 VPS13D WAS WDFY3 WDR45 WDR45B WIPI1 WIPI2 ZFYVE1 ZFYVE26

Column: mmc3.xls-Table_S2-Unnamed_1
Caption: previously.23 The cell type was re-annotated according to the established cell type specific markers (**Table S2**)  Table S2. The markers for cell type annotation, related to STAR Methods
Genes (9): BCL11B CD160 FGF7 FGFBP2 FOXP3 MARCO PECAM1 PTCRA SDC1

Column: mmc3.xls-Table_S2-Unnamed_2
Caption: previously.23 The cell type was re-annotated according to the established cell type specific markers (**Table S2**)  Table S2. The markers for cell type annotation, related to STAR Methods
Genes (9): CCR8 CD2 CLEC4C FCRL6 FPR3 MME NKG7 PAX5 VWF

Column: mmc3.xls-Table_S2-Unnamed_3
Caption: previously.23 The cell type was re-annotated according to the established cell type specific markers (**Table S2**)  Table S2. The markers for cell type annotation, related to STAR Methods
Genes (9): CD247 CLEC5A DCN FCRL1 GNLY KRT5 RAC2 TGFBR3 TNFRSF4

Column: mmc3.xls-Table_S2-Unnamed_4
Caption: previously.23 The cell type was re-annotated according to the established cell type specific markers (**Table S2**)  Table S2. The markers for cell type annotation, related to STAR Methods
Genes (10): AQP9 CD247 CD27 CLIC1 CR2 GNLY ICA1 LAMP5 LUM TNFRSF17

Column: mmc3.xls-Table_S2-Unnamed_5
Caption: previously.23 The cell type was re-annotated according to the established cell type specific markers (**Table S2**)  Table S2. The markers for cell type annotation, related to STAR Methods
Genes (9): CCL3 CD28 CLEC10A FBLN7 GSN GZMA PLEKHD1 SPON2 VPREB3

Column: mmc3.xls-Table_S2-Unnamed_6
Caption: previously.23 The cell type was re-annotated according to the established cell type specific markers (**Table S2**)  Table S2. The markers for cell type annotation, related to STAR Methods
Genes (10): CD3D EPHB1 FCER2 GZMB HID1 HNMT PF4 PRF1 RTKN2 SAMD3

Column: mmc3.xls-Table_S2-Unnamed_7
Caption: previously.23 The cell type was re-annotated according to the established cell type specific markers (**Table S2**)  Table S2. The markers for cell type annotation, related to STAR Methods
Genes (8): APOBEC3C CD19 CD3E FGFBP2 IL2RA OLR1 PLVAP PPBP

Column: mmc3.xls-Table_S2-Unnamed_8
Caption: previously.23 The cell type was re-annotated according to the established cell type specific markers (**Table S2**)  Table S2. The markers for cell type annotation, related to STAR Methods
Genes (7): CD300E CD3G EBF1 KLRG1 LILRA4 RHOA TNFRSF18

Column: mmc3.xls-Table_S2-Unnamed_9
Caption: previously.23 The cell type was re-annotated according to the established cell type specific markers (**Table S2**)  Table S2. The markers for cell type annotation, related to STAR Methods
Genes (8): ARHGEF10L CCL4 CD22 CD6 CXCR1 GZMH MAGEH1 SLC12A3

Column: mmc3.xls-Table_S2-Unnamed_10
Caption: previously.23 The cell type was re-annotated according to the established cell type specific markers (**Table S2**)  Table S2. The markers for cell type annotation, related to STAR Methods
Genes (7): BANK1 CD7 COTL1 HK3 MAF SCAMP5 TRGC1

Column: mmc3.xls-Table_S2-Unnamed_11
Caption: previously.23 The cell type was re-annotated according to the established cell type specific markers (**Table S2**)  Table S2. The markers for cell type annotation, related to STAR Methods
Genes (8): A2M ANPEP CD8A CLEC17A ETV7 PRF1 PSME2 SCN9A

Column: mmc3.xls-Table_S2-Unnamed_12
Caption: previously.23 The cell type was re-annotated according to the established cell type specific markers (**Table S2**)  Table S2. The markers for cell type annotation, related to STAR Methods
Genes (7): CD4 CD8B FCGR3A FCRLA HLA-DPA1 LGALS2 SMIM5

Column: mmc3.xls-Table_S2-Unnamed_13
Caption: previously.23 The cell type was re-annotated according to the established cell type specific markers (**Table S2**)  Table S2. The markers for cell type annotation, related to STAR Methods
Genes (7): CD96 DNASE1L3 FCN1 FCRL2 GZMM HMGN2 TBC1D4

Column: mmc3.xls-Table_S2-Unnamed_14
Caption: previously.23 The cell type was re-annotated according to the established cell type specific markers (**Table S2**)  Table S2. The markers for cell type annotation, related to STAR Methods
Genes (7): AOAH CXCR6 GPR84 IKZF2 LSP1 MS4A1 PPM1J

Column: mmc3.xls-Table_S2-Unnamed_15
Caption: previously.23 The cell type was re-annotated according to the established cell type specific markers (**Table S2**)  Table S2. The markers for cell type annotation, related to STAR Methods
Genes (7): BLK CCL2 DUSP16 FLT3LG GZMA PSMB9 PTGDS

Column: mmc3.xls-Table_S2-Unnamed_16
Caption: previously.23 The cell type was re-annotated according to the established cell type specific markers (**Table S2**)  Table S2. The markers for cell type annotation, related to STAR Methods
Genes (8): CLEC4E DERL3 FYN HOPX ICOS LCK MAP1A RALGPS2

Column: mmc3.xls-Table_S2-Unnamed_17
Caption: previously.23 The cell type was re-annotated according to the established cell type specific markers (**Table S2**)  Table S2. The markers for cell type annotation, related to STAR Methods
Genes (7): CSTA GIMAP4 KLRB1 PTPRS SRP14 TCL1A ZC3H12D

Column: mmc3.xls-Table_S2-Unnamed_18
Caption: previously.23 The cell type was re-annotated according to the established cell type specific markers (**Table S2**)  Table S2. The markers for cell type annotation, related to STAR Methods
Genes (7): ARPC3 GPR171 NKG7 STAM TLR10 TPM2 TREM1

Column: mmc3.xls-Table_S2-Unnamed_19
Caption: previously.23 The cell type was re-annotated according to the established cell type specific markers (**Table S2**)  Table S2. The markers for cell type annotation, related to STAR Methods
Genes (6): ARPC1B GRAP2 GZMK HS3ST3B1 NIBAN3 PACSIN1

Column: mmc3.xls-Table_S2-Unnamed_20
Caption: previously.23 The cell type was re-annotated according to the established cell type specific markers (**Table S2**)  Table S2. The markers for cell type annotation, related to STAR Methods
Genes (7): CNR2 CTLA4 GZMM IL3RA PXN TMEM176B TPI1

Column: mmc3.xls-Table_S2-Unnamed_21
Caption: previously.23 The cell type was re-annotated according to the established cell type specific markers (**Table S2**)  Table S2. The markers for cell type annotation, related to STAR Methods
Genes (8): APOBEC3G ARHGAP24 ICOS IGLL5 KLRD1 MCEMP1 TIAM1 TNFRSF21

Column: mmc3.xls-Table_S2-Unnamed_22
Caption: previously.23 The cell type was re-annotated according to the established cell type specific markers (**Table S2**)  Table S2. The markers for cell type annotation, related to STAR Methods
Genes (6): HLA-DPB1 ITK OSCAR PTPN4 SERPINF1 TNFRSF25

Column: mmc3.xls-Table_S2-Unnamed_23
Caption: previously.23 The cell type was re-annotated according to the established cell type specific markers (**Table S2**)  Table S2. The markers for cell type annotation, related to STAR Methods
Genes (6): CYP2S1 GK HLA-DOB LCK LDHB PLD4

Column: mmc3.xls-Table_S2-Unnamed_24
Caption: previously.23 The cell type was re-annotated according to the established cell type specific markers (**Table S2**)  Table S2. The markers for cell type annotation, related to STAR Methods
Genes (6): ATP5MC2 BTLA CTSW LIME1 RHEX STAB1

Column: mmc3.xls-Table_S2-Unnamed_25
Caption: previously.23 The cell type was re-annotated according to the established cell type specific markers (**Table S2**)  Table S2. The markers for cell type annotation, related to STAR Methods
Genes (8): BATF EGLN3 JCHAIN MYL12B PRKCH RUBCNL S1PR1 VCAN

Column: mmc3.xls-Table_S2-Unnamed_26
Caption: previously.23 The cell type was re-annotated according to the established cell type specific markers (**Table S2**)  Table S2. The markers for cell type annotation, related to STAR Methods
Genes (7): CD79A CORO1B FPR1 PRF1 PSMB8 PSTPIP1 SMPD3

Column: mmc3.xls-Table_S2-Unnamed_27
Caption: previously.23 The cell type was re-annotated according to the established cell type specific markers (**Table S2**)  Table S2. The markers for cell type annotation, related to STAR Methods
Genes (7): BCL11A CCL5 PSMA7 SDC4 SERPINA1 SH2D1A TLR9

Column: mmc3.xls-Table_S2-Unnamed_28
Caption: previously.23 The cell type was re-annotated according to the established cell type specific markers (**Table S2**)  Table S2. The markers for cell type annotation, related to STAR Methods
Genes (8): CD28 HLA-DRB1 PFKFB2 SIRPG STAP1 TC2N TLR2 TXNDC5

Column: mmc3.xls-Table_S2-Unnamed_29
Caption: previously.23 The cell type was re-annotated according to the established cell type specific markers (**Table S2**)  Table S2. The markers for cell type annotation, related to STAR Methods
Genes (6): C12orf75 PYCR1 SUB1 THADA TNFRSF9 VSIG4

Column: mmc3.xls-Table_S2-Unnamed_30
Caption: previously.23 The cell type was re-annotated according to the established cell type specific markers (**Table S2**)  Table S2. The markers for cell type annotation, related to STAR Methods
Genes (7): ARPC4 FCRL5 NCOR2 PHTF2 PLAC8 SUSD1 TMEM176A

Column: mmc3.xls-Table_S2-Unnamed_31
Caption: previously.23 The cell type was re-annotated according to the established cell type specific markers (**Table S2**)  Table S2. The markers for cell type annotation, related to STAR Methods
Genes (7): CTSW ITM2C NOTCH4 SPAG4 STING1 TRAT1 VMO1

Column: mmc3.xls-Table_S2-Unnamed_32
Caption: previously.23 The cell type was re-annotated according to the established cell type specific markers (**Table S2**)  Table S2. The markers for cell type annotation, related to STAR Methods
Genes (5): CCL4 KLRB1 MAFB P2RY14 SUMO2

Column: mmc3.xls-Table_S2-Unnamed_33
Caption: previously.23 The cell type was re-annotated according to the established cell type specific markers (**Table S2**)  Table S2. The markers for cell type annotation, related to STAR Methods
Genes (5): CCL4L2 FCGR1A MICAL2 PALD1 TAP1

Column: mmc3.xls-Table_S2-Unnamed_34
Caption: previously.23 The cell type was re-annotated according to the established cell type specific markers (**Table S2**)  Table S2. The markers for cell type annotation, related to STAR Methods
Genes (6): GZMB SLAMF1 SLC37A2 TSEN54 TSPAN13 UBASH3A

Column: mmc3.xls-Table_S2-Unnamed_35
Caption: previously.23 The cell type was re-annotated according to the established cell type specific markers (**Table S2**)  Table S2. The markers for cell type annotation, related to STAR Methods
Genes (7): CD14 GZMB PLAAT4 SPOCK2 TLR7 TRAM2 ZAP70

Column: mmc3.xls-Table_S2-Unnamed_36
Caption: previously.23 The cell type was re-annotated according to the established cell type specific markers (**Table S2**)  Table S2. The markers for cell type annotation, related to STAR Methods
Genes (7): AURKA CAP1 CPNE5 JCHAIN KLRK1 PBX4 TLR4

Column: mmc3.xls-Table_S2-Unnamed_37
Caption: previously.23 The cell type was re-annotated according to the established cell type specific markers (**Table S2**)  Table S2. The markers for cell type annotation, related to STAR Methods
Genes (7): BIRC5 CD300LF CST7 MZB1 P2RY6 PHACTR2 UCP2

Column: mmc3.xls-Table_S2-Unnamed_38
Caption: previously.23 The cell type was re-annotated according to the established cell type specific markers (**Table S2**)  Table S2. The markers for cell type annotation, related to STAR Methods
Genes (7): BUB1 CCL4L1 CXCL3 MBOAT1 MYBL2 PNOC PPIB

Column: mmc3.xls-Table_S2-Unnamed_39
Caption: previously.23 The cell type was re-annotated according to the established cell type specific markers (**Table S2**)  Table S2. The markers for cell type annotation, related to STAR Methods
Genes (7): CCNA2 CD33 FAS GAB1 GAS6 NOL4L RAN

Column: mmc3.xls-Table_S2-Unnamed_40
Caption: previously.23 The cell type was re-annotated according to the established cell type specific markers (**Table S2**)  Table S2. The markers for cell type annotation, related to STAR Methods
Genes (6): CBFA2T3 CCNB1 CHCHD2 GPNMB MYO1F RORA

Column: mmc3.xls-Table_S2-Unnamed_41
Caption: previously.23 The cell type was re-annotated according to the established cell type specific markers (**Table S2**)  Table S2. The markers for cell type annotation, related to STAR Methods
Genes (6): CDC20 DERL3 FOLR2 GIMAP7 PARK7 PELI1

Column: mmc3.xls-Table_S2-Unnamed_42
Caption: previously.23 The cell type was re-annotated according to the established cell type specific markers (**Table S2**)  Table S2. The markers for cell type annotation, related to STAR Methods
Genes (7): CDK1 HCST LILRA3 NLRC3 P2RX1 TNIK ZFAT

Column: mmc3.xls-Table_S2-Unnamed_43
Caption: previously.23 The cell type was re-annotated according to the established cell type specific markers (**Table S2**)  Table S2. The markers for cell type annotation, related to STAR Methods
Genes (7): CDKN3 COBLL1 GABARAP LPCAT2 LTB PRXL2A SORL1

Column: mmc3.xls-Table_S2-Unnamed_44
Caption: previously.23 The cell type was re-annotated according to the established cell type specific markers (**Table S2**)  Table S2. The markers for cell type annotation, related to STAR Methods
Genes (6): FEN1 GAB1 GEM HLA-DRA TREM2 ZAP70

Column: mmc3.xls-Table_S2-Unnamed_45
Caption: previously.23 The cell type was re-annotated according to the established cell type specific markers (**Table S2**)  Table S2. The markers for cell type annotation, related to STAR Methods
Genes (5): GAPT HMGB2 PLXDC2 SOD1 TIGIT

Column: mmc3.xls-Table_S2-Unnamed_46
Caption: previously.23 The cell type was re-annotated according to the established cell type specific markers (**Table S2**)  Table S2. The markers for cell type annotation, related to STAR Methods
Genes (7): CAPZB CD163 DNPH1 MCM2 SPATS2 SPIB SYNE1

Column: mmc3.xls-Table_S2-Unnamed_47
Caption: previously.23 The cell type was re-annotated according to the established cell type specific markers (**Table S2**)  Table S2. The markers for cell type annotation, related to STAR Methods
Genes (7): CHPF MCM5 NREP RIN2 RORA S100A4 UXS1

Column: mmc3.xls-Table_S2-Unnamed_48
Caption: previously.23 The cell type was re-annotated according to the established cell type specific markers (**Table S2**)  Table S2. The markers for cell type annotation, related to STAR Methods
Genes (7): MCM6 NFAM1 PBXIP1 POU2AF1 PYHIN1 RNASEK ST3GAL4

Column: mmc3.xls-Table_S2-Unnamed_49
Caption: previously.23 The cell type was re-annotated according to the established cell type specific markers (**Table S2**)  Table S2. The markers for cell type annotation, related to STAR Methods
Genes (6): CD300C MYBL2 NCF4 PPP1CA PRDX4 SCML4

Column: mmc3.xls-Table_S2-Unnamed_50
Caption: previously.23 The cell type was re-annotated according to the established cell type specific markers (**Table S2**)  Table S2. The markers for cell type annotation, related to STAR Methods
Genes (6): HTATIP2 IL1B NUSAP1 PKM SLC17A9 SLFN12L

Column: mmc3.xls-Table_S2-Unnamed_51
Caption: previously.23 The cell type was re-annotated according to the established cell type specific markers (**Table S2**)  Table S2. The markers for cell type annotation, related to STAR Methods
Genes (5): ADGRG1 FKBP11 IFI16 MSR1 PCNA

Column: mmc3.xls-Table_S2-Unnamed_52
Caption: previously.23 The cell type was re-annotated according to the established cell type specific markers (**Table S2**)  Table S2. The markers for cell type annotation, related to STAR Methods
Genes (5): ACTR3 LILRA6 MANEA PLK1 SLAMF7

Column: mmc3.xls-Table_S2-Unnamed_53
Caption: previously.23 The cell type was re-annotated according to the established cell type specific markers (**Table S2**)  Table S2. The markers for cell type annotation, related to STAR Methods
Genes (5): ALDH3B1 EAF2 ITM2A KLRC4-KLRK1 TOP2A

Column: mmc3.xls-Table_S2-Unnamed_54
Caption: previously.23 The cell type was re-annotated according to the established cell type specific markers (**Table S2**)  Table S2. The markers for cell type annotation, related to STAR Methods
Genes (5): CD8A CXCL2 SLC25A5 TRIB1 ZWINT

Column: mmc6.xls-TableS5-Table_S5_The_correlations_of_up-autophagy_genes_and_down-autophagy_genes_in_the_TCGA_cohort_Related_to_Figure_2
Caption: in clustering the Pearson correlation matrix of intergenic correlations across TCGA cancers (Figure 2B; **Table S5**)  Table S5. The correlations of up-autophagy genes and down-autophagy genes in the TCGA cohort, related to Figure 2
Genes (64): ACADM ACAT1 ATAD3A ATG9B ATIC BAX BCL2 BID BIRC5 CALR CAPN10 CCL2 CCR2 CDKN2A CFH CFI CHEK2 CX3CL1 CXCR4 CYP2U1 DAPK1 DAPK2 DIRAS3 DLC1 EIF4EBP1 EIF4G1 FADD FKBP1B FOS FOXO1 GABARAPL1 GAPDH GRID1 GRID2 HGS HSP90AB1 HSPB8 IFNG IKBKE IL24 ITGB4 ITPR1 LRRK2 MAP1LC3C NKX2-3 NRG1 NRG2 NRG3 P4HB PARP1 PINK1 PPP1R15A PRKCQ PRKN PTK6 RETREG1 RGS19 SMS SPHK1 SPNS1 TMEM74 TP53INP2 TP73 VEGFA
